Paper: PMC7157520
Source: Rummagene, which extracts columns of genes from supplementary tables. Genes are given as human symbols even where the study used another organism, and not in the table's order.

Column: mBio.00405-20-st002.xlsx-Table_S2B-Gene_names
Genes (65): DNAJA1 MAPRE1 TUBA1B CANX GCN1 FARSA RPL15 RPLP1 SLC25A3 COPG1 TIMM50 SLC25A6 RPL9 FBXO3 ATP5F1C RUVBL2 PYCR2 MATR3 RUVBL1 RPL4 PPP6C NEFM TTLL12 GEMIN4 TUBB4B TARDBP LRRC59 TUBB2B ATAD3A DDX1 HSD17B12 DCAF7 HNRNPM FPGT SRP68 DDOST RPL24 SERPINH1 DDX20 TUBB FBL UBR4 HERC2 UQCRC2 RCN2 TUBB4A ZC3HAV1 COPA DNAJA3 CAD COPB1 POLDIP2 HSPB1 ARCN1 SNRNP70 PHB2 CLPX RPS27 RPL19 DDX17 SRP14 HAX1 IRS4 DNAJA2 TUBB6

Column: mBio.00405-20-st002.xlsx-Table_S2C-Gene_names
Genes (771): NUDC DNAJA3 UQCRC2 EIF3K DPP3 CCT6A SRP54 COPS6 CACYBP PIEZO2 DDX17 HSPH1 PSMC4 JUP IARS2 FARSB KHSRP ZC3HAV1 EEF1D RPL19 SRSF5 PRRC1 TFRC ZC3H14 PCCB PDLIM5 TUBB4B RPS25 USO1 LARP1 CYB5R3 RAB14 DDX20 GPS1 PRKCSH PSMD8 NTPCR XPO1 SERPINH1 STOML2 PAFAH1B1 PSMB3 SERBP1 MYH10 MDN1 SDHA DNAJC7 RPS20 GSTO1 GMPPA CALML5 DFFA SND1 RACK1 MCM3 CDC42 IDH3A PRDX2 SPTBN1 ADH5 COX5B MRPL12 TRAP1 TUBB2B GCN1 SNRPA1 SORD PPIA HINT1 PSMD6 GDI1 SF3A3 ADSS2 XRCC6 FHL1 GNAS MCM4 CLIC1 CCT8 RPS12 TUBB6 PRDX1 EIF3B DICER1 NOP2 KPNB1 ALDOA SLC25A3 TAMM41 EIF3H NAMPT RPL35 FKBP3 FUBP1 PSMC2 TCP1 HNRNPL YWHAG CIRBP RPL27 CKMT1A SRI BCAS2 PCBP2 PSMC1 TIMM50 RPL15 EIF4A1 SNAP29 COPG1 RPL30 GNB1 IGF2BP1 PDHA1 WDR6 LSM12 USP14 PHB2 DPM1 ACSL3 MARCKS PSMD11 TNPO1 PSMD3 ATP5PB EFTUD2 SNRNP200 LARS1 EIF3E SARNP ACLY FKBP4 DNAJB11 ABCE1 CPVL VCP SNRPD1 CKB CCT4 AGK ALDH18A1 SKIC8 CBX3 NSF HERC2 HSD17B12 CAPRIN1 CBS DCAF8 SRP14 ALDH7A1 TPT1 RCN1 CLPB ENO1 AHSA1 RPL28 PSME3 MCCC2 PSMB1 GEMIN5 BPNT1 NOP56 TFG RBBP7 RPL27A RPL12 TRIM28 NMT1 CS MTHFD2 IRS4 TECR MYCBP CRKL ARCN1 RALA RPS4X RBM28 CAND1 ATP5F1B RPL4 RANBP1 EXOSC3 YARS1 HSP90AA1 DCAF7 PSMB6 UBR4 HADHB RBM33 SUPT16H PSMD10 PRMT1 PMPCB MYH9 PYCR1 MCCC1 CDK4 PDAP1 SNU13 PSMA6 DLD EIF3A RPL7A LRRC59 RAB7A HSD17B4 SPTAN1 EIF3I PGM1 FBXO3 FARSA PRDX3 ETFB HNRNPM RDH13 HUWE1 VIM DNAJC8 AIMP2 TPI1 RPL32 NEURL4 NSUN2 RPL35A FH ASNS DUT COQ8A MRPS27 LDHB PC OTUB1 TBC1D15 NDUFS3 CANX HSPB1 RAN PUF60 H4C1 ELOC PDIA6 RPL38 RPS6 NPM3 CSTB ARF4 RARS1 RPL11 PPP2R2A PDIA3 DNAJA2 GLRX3 YWHAH PLS3 ATP5F1C NXF1 LBR NAP1L1 DBT PTBP1 WDR1 RPA2 PSMA2 BUB3 HNRNPDL RANGAP1 FAF2 RNH1 SRM SLC25A6 RPS15A SLC25A11 PRPF8 HSPA4L PREP DHX9 MRI1 DSTN RANBP9 RPL7 POLDIP2 HNRNPR RPLP2 PSMD2 SRSF3 CBR1 ACTN4 GAPDH ALDH2 OAT FBL SLC3A2 RPL3 PSMC5 LAP3 PPP2R1A WDR77 COX5A SEC13 EIF3L NANS ARF5 SRRM2 TSLIG3A RPS17 CAPZB DARS1 PRMT5 SF3B1 GANAB ACACA NUCLEOLIN YWHAE CDKN2A PHF6 ESD PDHB FSCN1 RPL18 TUBB3 ANP32E MYBBP1A RPS8 DHX36 RPL34 RNPEP BZW1 ARHGDIA YTHDF3 DIS3 PPM1G DHX30 PFDN2 IGBP1 IQGAP1 ANXA5 SSR4 EMD EIF3D SAR1A DLST FASN SRP72 IARS1 HAX1 UBAP2L RPA3 CLIC4 RRM1 PYCR2 ARL1 AGL PABPN1 PCMT1 RPLP1 DCTN2 MAGED1 PARK7 VCL SNRPD3 MRPS23 RPS27 PTGES3 ECHS1 PCBP1 PHGDH RPL18A AARS1 PKM GMPS SYNCRIP PDIA4 PRKDC RTCB HSPA4 HNRNPU RPL10A IPO7 EIF3J CAD NAA15 MOGS EIF6 CSDE1 RO60 SYAP1 TLN1 NDUFAF4 DDB1 ATP2A2 UBA2 PPAT PLIN3 SHMT2 PGD SACM1L CCT3 SF3B3 TMEM263 ACTR1A NPM1 TXNL1 FUS TIMM44 KARS1 SUGT1 ACTR2 ALYREF ERH ATP5PF VPS26A RPS7 DNAJA4 MRPS22 TUBA1B G3BP2 RPN1 CPNE3 RUVBL2 PRPF19 CLINT1 LANCL1 GSTP1 PELP1 RDH11 PFDN4 TMEM33 UBE2M MAT2A ATP5PD SLC7A5 ATP5MK RPS13 CALR NOP58 COPA CCT7 BCLAF1 PRDX6 LETM1 GLO1 EEF2 PHB1 INA SLIRP TOR1AIP1 ILF3 YBX1 ACP1 GSS HMGB1 ILF2 COPG2 RPL5 ACTN1 ETFA EIF4A3 DDX47 SNRNP70 SRP9 H1-10 NPEPPS TXNDC5 UBL4A FLOT2 PDCD5 TRIP11 HYOU1 PARP1 NUP155 EXOSC9 CCT5 CFL2 RPS11 CUL2 PDCD6IP TKT RPL37A HSPD1 RPS3A PABPC4 ELOB EIF3F HNRNPAB HNRNPF PFAS RPL8 RPL22 RPL21 PSMC6 SPART RPS9 CLTC NOC2L EIF3M ECH1 RPL31 EIF4G1 CAPZA1 AK2 PPP5C HNRNPH3 SRPRB PFN2 SMC3 GNAI3 G3BP1 PSMD1 SF3A1 RCN2 CDC37 APRT ANP32B RPL13 WDR26 NUDT5 EPRS1 YWHAZ RAB5C SF3B2 RPL6 RPS23 COPB2 PSMA1 IPO4 PPP1CA ABHD10 RPN2 HSPA9 RBM39 BCCIP EEF1G RUVBL1 SLC1A5 GEMIN4 MRPL14 HSPE1 DDX46 PSMB2 OPA1 SEC16A RPL29 USP5 MATR3 DDX5 CTPS1 DHX15 RPL23A STRAP PNP TBCA PSMC3 LUC7L3 SLC25A13 HSP90B1 CLPX RPS14 TTLL12 CSE1L NEFM SSBP1 RAB21 CAPN1 SNRPD2 PSMD4 SRSF7 NASP OLA1 PTPMT1 GRPEL1 GRWD1 DBN1 GNL3 RAD23B RPL9 LDHA CFL1 AGPS MAPRE1 LRPPRC CUL1 GSTM3 YTHDF2 PSMA3 HSPA5 TMX1 RRP15 EXOSC4 SMC4 NDUFS2 TSN CHORDC1 RAB1A RPS18 PYGL MCM6 AIMP1 RPS3 MAT2B FLNB FLNA RAB8A MARCKSL1 EIF5A G6PD C1orf35 SFXN1 HSPA8 P4HB NARS1 DNAJA1 PSMD7 PPA1 TXNRD1 MCM7 COPS4 MCM5 HPRT1 ATAD3B CARM1 TARDBP TXNDC17 UBA1 DCD CCAR2 NDUFAF2 FPGT DDX21 TUBB4A DDX1 SSB PPIB CCT2 PAICS THRAP3 DDX6 YWHAB COXFA4 DSG1 AKR1B1 SRSF1 COPB1 SRP68 MCM2 EIF3G UMPS PSMA4 CAPNS1 TOR3A RPS2 SKP1 KCTD12 PA2G4 SCP2 BAG2 KPNA2 GRHPR SPTLC1 AHCY UPF1 MDH2 UNC45A MCMBP HSD17B10 DLAT FASTKD4 CNBP PGRMC1 PCCA FABP5 TRIM25 PCNA PAFAH1B3 DYNC1H1 HNRNPD PGAM1 DKC1 PEBP1 PITPNB PFN1 STMN1 RAB10 VPS4A WARS1 ATXN10 DSP NUDT21 TUBB CNP SDHB EXOSC2 HINT2 DCTPP1 PGK1 RPL14 RPL23 IPO5 RAB3GAP2 IDH2 TALDO1 C1QBP ATXN2L YWHAQ GLUD1 MYL6 ANP32A VARS1 ACO2 MTHFD1 PABPC1 XRCC5 ATP5F1A ATAD3A TPP1 STIP1 PSMB5 ATP1A1 ALDH9A1 ATIC ATP5PO CA2 HNRNPK FAU DDOST CDC45 UCHL1 MSH6 CAP1 SSRP1 PSAT1 EIF5B ACADM GDI2 RPL24 GART HNRNPUL1 IMPDH2 CHMP6 DNPH1 ATP5MG ANXA2 RPS28 RTRAF HADHA RPS5 VPS35 TAGLN2 MDH1 NEFL ANXA6 NRDC TARS1 TXN RPA1 PSMA5 HNRNPA2B1 WDR41 TRIM26 LTA4H ACOT7 HAT1 GID8 RPS19 TUBB2A ACTR3 TUFM PPP6C ACAT1 EIF5

Column: mBio.00405-20-st002.xlsx-Table_S2C-Gene_name
Genes (773): NUP155 INA PGAM1 RPS19 PRDX1 PUF60 SFXN1 HNRNPA2B1 RPL18 IGF2BP1 UBR4 RPL24 BZW1 EIF6 PKM TOR3A PSME3 SRM ADH5 ESD RPA1 EEF2 MYH10 YARS1 ALDH7A1 FARSB BCAS2 RUVBL1 SPTLC1 SDHB MTHFD1 RPLP1 HSPH1 PRDX3 USO1 CYB5R3 DHX36 STMN1 ACADM DIS3 NDUFS3 TPT1 PDLIM5 SNRNP70 NUCLEOLIN SMC3 LTA4H H1-10 RPL29 PDCD5 RPL28 ANXA2 SEC13 HINT2 HNRNPDL CAP1 RACK1 RARS1 ANXA6 EPRS1 ALDOA GLO1 SRSF7 TSN PRDX2 SRP72 SNAP29 ARL1 CCT8 ARF5 AGPS PREP USP5 STRAP PSMD3 SARNP VPS35 PSMB2 PCCA USP14 TXNRD1 RPS3A GEMIN4 SLC3A2 RPS27 EXOSC3 UBAP2L PGK1 CALR RPS13 OAT RNPEP SF3B3 TRIM26 RPS9 G3BP2 DDX1 ERH ATP5F1B CLINT1 GID8 MOGS DLD RPL12 GDI2 BCCIP PSMA2 SND1 PPM1G NUDT5 TMEM263 SERPINH1 WDR77 FKBP4 C1orf35 LARS1 EIF4A3 NASP GSS SRP9 STOML2 PAFAH1B3 DNAJC8 TUBB3 PELP1 MYBBP1A LAP3 RPL13 TCP1 PPP2R1A PSMD7 DSTN CFL1 ATP5F1C RAB1A COPS4 TUBB2A RCN1 DDOST PSMC5 SF3B1 AIMP1 ANP32B RPA3 PSMD1 YWHAG GMPS RPS12 ATAD3A DNAJA4 DDB1 CAPN1 COX5B NDUFAF4 RPL19 GSTP1 DBN1 RCN2 PIEZO2 CIRBP HNRNPU AK2 RAB3GAP2 SLC1A5 ARF4 DCTPP1 UPF1 TLN1 TBCA PEBP1 PSMD2 SACM1L CSDE1 HADHA EIF3G CCT6A RALA LRPPRC EXOSC4 CALML5 COPA PSMA3 PHB2 SYNCRIP UBE2M RBM28 UBL4A YWHAH IPO7 ACP1 FHL1 HNRNPH3 RPL17 SNRPD3 OTUB1 NAP1L1 YBX1 MATR3 GMPPA PCBP2 RPL34 PARK7 YWHAZ NPM1 NTPCR SLC7A5 SF3A1 FBXO3 ZC3H14 PRRC1 DICER1 ANP32A HNRNPD MTHFD2 RBM33 SSR4 MYH9 HSPA9 DLAT ACOT7 NEFM YTHDF3 DPM1 RPS7 CSTB PYCR1 HSD17B12 ARHGDIA VPS26A ILF3 DNAJC7 MCM3 RPS20 HSP90B1 SKIC8 RAB21 TRIM28 RPN2 RRP15 EIF3D TUBB2B GART CSE1L PFAS NSF RPL10A MCM7 RAB5C DUT CPNE3 ADSS2 PFDN2 IQGAP1 NAMPT EEF1G LDHA PFN2 ELOB CAND1 TIMM44 WDR26 RPL22 EIF4G1 SAR1A CAPZA1 RAD23B LARP1 ACTR1A ATP2A2 PRPF19 TXNDC17 PRKCSH IDH3A TUBB4A AGK EIF3M RBM39 PPP1CA RPL32 TAGLN2 RPS18 RPL15 UBA2 KARS1 HNRNPF FAF2 CS AIMP2 COX5A DFFA NAA15 TPI1 MCCC2 ETFB HSD17B10 CKB SRSF3 CRKL RPL7 CHORDC1 PRDX6 RPS23 HNRNPAB GLUD1 ACTN4 PGRMC1 GNAI3 TUBB TARS1 GCN1 SERBP1 IRS4 RPL23A UBA1 DYNC1H1 HUWE1 ACO2 HNRNPM ATP5PB G6PD ACACA CCT7 CAPNS1 TUFM GEMIN5 ATXN10 TRIM25 ACTR3 STIP1 IPO4 RPS8 SRP68 TPP1 DDX47 PPP2R2A RPS14 PRMT5 PYGL PC JUP CBS NUDT21 XRCC5 ATP5PF TMEM33 GDI1 HYOU1 UCHL1 RPS5 MCM6 TRIP11 PSMD6 COPB2 FLOT2 DDX21 VARS1 TKT DPP3 AGL CCT5 NANS COQ8A RTRAF AKR1B1 NXF1 RAB7A HSPE1 TUBB6 POLDIP2 VCP NMT1 THRAP3 PITPNB WDR41 MAPRE1 IMPDH2 MARCKSL1 ALYREF RUVBL2 OLA1 IARS2 SLC25A3 P4HB CLTC HSPA4 PHB1 SNU13 PHGDH SLC25A11 PSMD8 GPS1 RPL18A PRKDC DCAF7 RPS25 SNRNP200 HNRNPL FASN EIF3K RRM1 PSMA1 TOR1AIP1 CAPRIN1 EIF3B PFN1 ELOC RPLP2 PSMB5 BUB3 EMD ZC3HAV1 CAD PSAT1 KPNA2 PSMB1 NDUFAF2 GNB1 ARCN1 PSMC2 LUC7L3 TIMM50 SNRPD1 SHMT2 PABPC1 VIM GNL3 PNP ENO1 RNH1 FARSA SCP2 IDH2 NEURL4 RPL31 PSMA5 RPL38 SORD NOP2 RPL6 SRSF1 COPB1 CPVL XRCC6 CCT2 GRHPR FAU PSMC6 GANAB TUBB4B CANX EIF3J HMGB1 PSMD10 HSPB1 ATP5MK NPEPPS PCBP1 KPNB1 LRRC59 NPM3 EIF4A1 PDHA1 ALDH9A1 SPART MCM5 CBR1 CUL1 SKP1 CDKN2A DLST PTBP1 MDH1 COXFA4 ATP5MG DHX9 RPL14 SF3B2 G3BP1 RPS11 NOP58 HAT1 CHMP6 FBL RPS15A RAB8A RPL30 ATP5PD RPN1 WDR6 PTGES3 DKC1 MRPS23 GRWD1 RPS16 AARS1 PSMD4 PCMT1 PCNA IARS1 EFTUD2 NSUN2 MCM2 RPL37A IPO5 RPL23 SRPRB TBC1D15 CCT4 GNAS NEFL CDC45 CA2 EIF3F SPTBN1 DNAJA2 HSPA8 HPRT1 RAB14 NARS1 EIF3A ACSL3 LBR ATIC CAPZB HSP90AA1 SYAP1 KHSRP ABHD10 ATP5PO RDH11 CDC37 TMX1 RAN XPO1 FLNB WDR1 RPL7A DDX46 ATP1A1 TSLIG3A MAGED1 PSMD11 MCM4 TXN PSMB6 RBBP7 DCTN2 EIF5A ILF2 RPS6 DDX17 MYL6 RO60 MSH6 SNRPD2 TRAP1 YWHAQ TARDBP PRPF8 RPL3 ACLY YWHAB FUS FABP5 EIF5 RPL5 ASNS PPAT NRDC SRP54 ATXN2L HNRNPUL1 BPNT1 HINT1 DCD SRSF5 SRI PDHB SSB CACYBP UMPS RPL11 DNAJA1 ANP32E CLIC4 MRPL14 TECR SSRP1 HERC2 RPS2 PLIN3 LDHB RTCB RPL4 CBX3 PRMT1 CARM1 ACAT1 MARCKS CTPS1 FH TXNL1 LETM1 RPS28 MCMBP RANGAP1 H4C1 PABPC4 PDIA4 ATAD3B GLRX3 PDAP1 EXOSC2 HSPD1 PA2G4 YTHDF2 BAG2 PSMC4 DDX6 PCCB ACTR2 PPP6C SET NUDC PSMC1 TUBA1B CNP TFRC RANBP1 EIF3L PFDN4 PSMA4 PPP5C RPL8 RANBP9 AHSA1 MYCBP HSPA4L SRRM2 DDX20 MDH2 ECH1 YWHAE NOP56 FSCN1 CLPX HAX1 DDX5 PLS3 SLC25A6 MDN1 PPA1 LSM12 ANXA5 RPL9 IGBP1 BCLAF1 ABCE1 NOC2L OPA1 RPS4X PAFAH1B1 ATP5F1A MCCC1 SF3A3 ALDH2 HSD17B4 UNC45A AHCY RDH13 SMC4 PGM1 ACTN1 UQCRC2 DHX30 GAPDH DNPH1 RPA2 MRPS22 PYCR2 VPS4A PMPCB RPL35A CLIC1 CFL2 DCAF8 CDC42 RPS3 SLC25A13 APRT ECHS1 PAICS SUGT1 CDK1 CDK4 MRPS27 TAMM41 EIF3E VCL RAB10 CNBP SUPT16H PPIA COPS6 SEC16A RPS10 BAG6 HNRNPK C1QBP PSMB3 TXNDC5 EXOSC9 HSPA5 NDUFS2 UBE2L3 PSMA6 RPL35 PDCD6IP ETFA RPL21 DARS1 PTPMT1 DNAJA3 ALDH18A1 PDIA3 RPL27 FKBP3 PGD TFG MAT2B PDIA6 SRP14 PSMC3 COPG2 FPGT DNAJB11 CLPB PPIB COPG1 CUL2 EIF5B CCAR2 MRI1 TALDO1 DBT HADHB DSP GSTO1 GSTM3 SDHA LANCL1 TTLL12 PHF6 DSG1 WARS1 MAT2A GRPEL1 TNPO1 PARP1 FLNA CCT3 SNRPA1 EIF3I FASTKD4 SPTAN1 DHX15 CKMT1A RPL27A SSBP1 FUBP1 KCTD12 EEF1D SLIRP
